Paper: PMC3715702
Source: Rummagene, which extracts columns of genes from supplementary tables. Genes are given as human symbols even where the study used another organism, and not in the table's order.

Column: main.nxml--Gene_symbol
Caption: in mRNA expression levels in response to PRKD2 silencing compared to mock transfected cells (**Table 1**)  Alphabetical list of human genes related to adhesion, invasion and metastasis from the RT Profiler Pathway Array (Human Cancer PathwayFinder) and their regulation in response to PRKD2 silencing using siPRKD2_5ITGA1ITGA2ITGA3ITGA4ITGAVITGB1ITGB3ITGB5MCAMMETMMP1MMP2MMP9MTA1MTA2MTSS1NME1NME4PLAUPLAURPNNS100A4SERPINB5SERPINE1SYKTIMP1TIMP3TWIST1
Genes (28): ITGA1 ITGA2 ITGA3 ITGA4 ITGAV ITGB1 ITGB3 ITGB5 MCAM MET MMP1 MMP2 MMP9 MTA1 MTA2 MTSS1 NME1 NME4 PLAU PLAUR PNN S100A4 SERPINB5 SERPINE1 SYK TIMP1 TIMP3 TWIST1
